Source: Rummagene, which extracts columns of genes from supplementary tables. Genes are given as human symbols even where the study used another organism, and not in the table's order.

Genes (78): KRTAP4-12 ACVRL1 YAF2 CHGB UBC ACVR2B PARP11 UBA52 PER2 H2AX PLK1 SUMO2 BCL6 COL1A1 RELA MYH4 ERO1A ABHD10 VHL MAP3K3 WDR48 FCRL3 DAPK3 FYN SMAD3 MMP1 PKMYT1 CCDC85B IKBKG RPRM TTF2 SIT1 TRAF2 SLA CCT6B MYT1 TGFB1 DDX56 SMAD4 ANKRD44 CREBBP ITGB2 HDAC1 DVL2 RB1 PCYT1B MCM3AP MRPL58 SHC1 POLD3 ZCCHC10 ATP6V1E1 NXT1 MDFI RPS6KB2 FN1 FBXL5 SMARCAD1 EP300 RAB8A BCAS1 FCGRT ICAM2 ESR1 SRC UBB LDB2 PTOV1 SFN FBXO33 CNOT9 KAT5 UBA2 PLSCR1 SLC2A4 PABIR2 EWSR1 GRB2
Column: mbo006184214st4.xlsx-Sheet1-Unnamed_2

Genes (252): ATP6V0D1 DAP3 SNRNP70 DERL3 ADAP1 E2F1 FBXW10 PAOX RANBP9 MAP3K7CL RPS5 SIGLEC5 NAE1 B3GNT7 LHX3 KNG1 NXF1 COPA NEK9 NUP98 RPS14 TNFRSF18 MLYCD GGTLC2 IFNAR2 XPNPEP1 PSAP DCLK2 HSPD1 LINGO1 CYP2U1 PSMD2 CD81 AIG1 PSENEN EPHB6 PIN1 TRAP1 ANKK1 NEK8 RUNX1 TCF3 CHST5 FGF19 TBL3 SF3A1 IFNGR2 DTX3 LY6G6C TRMT61A SNW1 TIMM44 RFFL GTF2H3 KATNB1 FKBP8 TFE3 DHRS2 CDKN1B GPR146 NHERF1 POLR2L SF3B6 KCNK17 ABCB10 SON HERC4 ATG13 SF3B1 IFNA7 ARCN1 POLR2H MED6 H2BC15 PAICS PLK3 BAIAP2 SNRPF SIGMAR1 AP2M1 APBB1IP AHCYL1 OPN1SW RBM3 B2M TSSK6 NUP205 CEL GSTM4 AGAP4 FBXW2 LGALS2 MYC ATP6V1B2 TNC MSRA IL1A ASPA TXNL4A TNK2 JUN GDF10 PSMD14 RPS16 BRPF1 CNGB1 STXBP4 SUPT6H KCNJ12 CRY2 FAU SULF2 SNX9 CA13 RNF150 RPS24 BARHL2 COPE RETN MATN3 TMEM254 STAB1 RPS27A COPG1 ARTN KCNIP3 PAQR8 ZNF512 FHOD1 CLK1 PIK3CB ATP5MK CXCR6 PRPS1 CTNNB1 SAFB PLD2 CKS1B SRRM2 ACACA XPO1 MST1R TSPOAP1 ACVR1C TRIB2 BACH2 ATP1A2 USP42 BAIAP3 PIK3C2G WNT9A LONP1 EIF3F FCHO2 TK2 HPGD PRPF8 IK PSMA1 MAP2K3 FERMT3 TRIM21 EEF1A1 NCK2 PLPPR4 PHF2 DMAP1 LARGE1 NTHL1 EIF4A3 CD58 MYOD1 PSMC6 MED14 SFTPB SSTR5 RACGAP1 COPB1 CRYAA RPS10 CHUK SLC12A4 CYP17A1 CLIC4 NXF3 SLC22A6 LRP11 IRF2 IGSF1 CERS4 PIK3R5 HSF4 SNX6 ZBTB2 KIF11 AXIN1 COPB2 ITLN1 ATCAY NUDT4 EIF3C TBX21 GCLC EIF3G CCNB3 RAB6B CD47 CLSTN3 RPS3 GRIN2C ATP2C1 GNRH2 CNNM1 ATP6V1A PASD1 AMN TRAM1 LRP1B DLG2 KPNB1 PEPD MDM2 CRAMP1 TRIM14 SERPINA1 ATP6V0C TRERF1 SELPLG PTPRN CHRM1 XAB2 MAN2B1 PLAU TPGS1 EIF3A RPL35 ATP6AP2 VNN2 CD48 PDGFRL MYT1L NPAS1 PCDH18 ABCC6 PPP1R14D SERPINB2 FKBP9 DBT P2RY12 ATP6AP1 TRIM60 SCNN1D
Column: mbo006184214st2.xlsx-siRNA_Screen_Results-Unnamed_1

Genes (1625): SART1 MRPL50 MAP1A KHK PTPN6 GADD45A ARHGDIA MRPL27 MYCBP2 TP53BP1 RAB3B NEURL4 ATG16L1 LMO2 MMP1 CCNK CHGB CBL SH3BP2 GAR1 CD59 MRPS7 DES PLG SPTBN2 POLR2B SP100 KLF13 USP53 NCOA2 ATG12 SMAD5 S100B NR2F1 KDM2A PELP1 MCM10 PSMA6 HGS ACADVL NUDT18 KRR1 WWP2 UIMC1 STRIP2 PAXIP1 VPS72 ORC2 CTTNBP2 TCEA1 RAB27B TRIM23 CDKN2A SERINC3 TGFA EHMT1 USP11 MDFI RUNX2 ITGA2 IFT54 CTNND1 GGA2 CYLD USP20 WRAP73 CENPA APBB1 DCUN1D1 DROSHA CENPU COPRS APEX2 STK26 CALCOCO2 ANK1 ZFYVE9 ATP6V1E1 UPF2 SARS2 PRP4K RAF1 COMMD1 CUL4B RANBP2 MEF2D REL USP4 ASF1B CKS1B FBN2 DNTTIP2 BAD SYT17 RAB8A FEN1 RIN1 ZBTB8A LLGL1 PABIR2 SLC25A12 MEAF6 KBTBD7 GLUD1 ZNF638 RALYL ELF1 HSF2 NCOR2 SENP3 SNIP1 TRPV4 MAGEB2 TMEM70 EDNRA POLR2G AP1M2 ZWINT MIF DNAJC2 PINK1 CD226 LMX1A DCN NEDD4L GSK3B PCGF2 QRICH2 LRSAM1 MRPL20 RPH3AL CDK9 TEAD4 ERCC6L FOXO4 FANCG SLX4 NME1 XRCC4 KAT7 EPOR TRIM27 NKRF AR CLPX ATF2 ZNHIT1 CEACAM5 MAG AGO3 ANAPC4 PDS5B XPC SMAD9 SMARCE1 ATN1 MED26 PRDX2 CUL2 TAF5 PSMB4 SCAF11 ZNF451 USP46 HDAC4 HOXB9 IQGAP2 CASP8 RPAP2 SFN CCT6B NR0B2 SERPINB2 CSNK2B GALK1 GCC1 GNB2 H3C1 APP GORASP1 PTK2 LINGO1 MAPK1 BIRC2 NFX1 MLLT1 TNFAIP3 POU5F1 RABGGTB ERCC8 MRPL4 WDR35 UPF3B LMO3 TRIB3 NUMB NCF1 MRPL44 CLINT1 GTF3C3 VRK1 AXIN1 VPS33A PSTPIP1 TF UBE2E2 XPA CD2AP CFLAR WDR5 APPL1 IRF3 CERS2 TRIP6 KLF5 ANKRD52 CAPN2 PHLDA3 DDX56 MAPK3 COL1A1 LRRC47 MRPL58 RBX1 ICAM3 KAT8 CRY1 PAFAH1B3 PAK5 ERCC3 CXXC5 LCK SEC23A TLE5 MRPL13 MRE11 KLHL20 PDXDC1 SUCLG2 PPP2R2D MED15 ABI1 MRPS17 PRKD1 CEBPD ATF4 RGS20 YME1L1 NEK9 RBL1 TUBB2B TSC22D4 SKP2 MAGEB18 PINX1 SMN2 CASR MET MAPK8IP1 KRT17 FADD HOXA1 ZNF408 NFKBIA MYB PSMB5 PTPN13 H4C4 ICAM2 DNAJC19 SUV39H1 JADE1 NHP2 CXCR4 NRBP1 GRB2 DTL GNG3 VARS2 RAD18 RGS6 TAF1D LIN37 ATP5PB GHR RING1 PBX2 TIMELESS PIAS3 MCM2 ZNF581 MCM3AP MTHFD1L LSM5 RIOK3 NEFL BORA CHMP2B ID3 FHL1 CDC25A HCFC1 EZH2 IRF8 CDK2 USP36 UBB CCNE1 LEF1 PTMA CDC42EP1 NOTCH1 DNAJC3 DOCK1 PES1 TOB1 ZMYND8 NCOA3 RPL22L1 MED29 ITGB2 SMARCAD1 DIAPH1 PLSCR1 BMI1 HLA-C CCNH ILK MOB1A USP44 TSC22D3 TSR2 NUAK1 ZMYM2 MMP2 MYOD1 COIL RAB3GAP1 EGLN3 SMG1 SUPT3H CHEK2 TNFRSF14 PRDX4 TSG101 PFDN5 TRPC4AP MED21 SLX4IP EGF BRD4 UBE2I H4C8 PFDN1 COX4I1 CLK1 TSC2 FBXO5 USP50 SLC25A4 STK25 FBXW7 CTCF APC DHFR ITGAM IL4R F3 FCRL3 PLSCR4 CCDC185 ZNF165 MAVS H4C9 GP1BA KMT2A H4C5 HIVEP1 LSM6 DMRTB1 SMAD4 EXOSC10 SOCS1 TIMM17B SAP130 FBXO33 OTX1 CHML MRPS21 PRELP CKS2 POLR1A GTF2B IL2RB MRPL48 CFTR TRMT10C THBS1 MRPL1 AKAP9 SNU13 NME3 PARD3B SMARCD1 ATG4B ABLIM1 NCOR1 NR4A1 KDM4A NFKBIL1 TOP3B SARNP CBX1 NDUFA5 TEX11 BIRC3 MAP3K7 NDUFV1 H4C2 GPN1 MRGBP MED23 LRIF1 SNX2 KAT5 MLLT3 GLRX3 TRAF3 BAHD1 PARK7 ATAD3B XRN1 NDRG1 GTF2F2 SAP30BP LSM3 NCSTN PRKN PDGFRA CALM3 RAB27A CDKN1A AURKB RAC2 LAMA1 KIF4A SHC1 CACYBP FAF1 L3MBTL2 MACROH2A1 PPARGC1A DNMT3B NSUN4 CSH1 CACNA1A ING2 SIT1 H3-3B RAD21 POLE CSK GABARAP TTF2 PTPN12 BRF2 VAPA LPAR2 COQ8A GNG4 TNFRSF8 OFD1 RB1CC1 USP43 NEDD4 IGFBP5 NEUROD1 CENPC FANCD2 MNAT1 ING3 TCF3 LAT VWF MED31 DAXX BCL2 MED10 H4C13 PTHLH HERPUD1 CD8A NIF3L1 FAM124B RPH3A ARAF TUBG1 RGPD6 RB1 TXNRD2 BAZ2A HDGF AMOT NOP58 TBP ATIC DDX42 DCTN2 HCK CRKL STAT5B PML RHOXF2 CUL1 CXXC1 RCC1L NCOA1 H3C12 CDK7 HAX1 SUCLA2 DYNLL2 UCHL3 CCND2 FGFR1OP2 TUBA3D KHDRBS2 UBLCP1 TERF1 FBXO2 MCL1 OTUD5 HNF1A KRTAP4-12 LSM1 STAG2 TPT1 AHCYL1 KHDRBS3 DLGAP1 F7 BPTF SIRT1 TMSB4Y FCHSD2 MRPL2 CCND1 KCTD15 PDGFRB RANGAP1 F2R CUX1 RIMS2 PRTFDC1 CDC25B IGF2BP1 RIPK1 RYBP FHOD1 RGS7 TRMT6 PRPF3 MBD2 NFRKB MME JUNB FOXM1 CLSPN ATAD5 USP45 MAP4K4 PRKCE GTF2F1 GTF2I PSMA3 VPS11 PSMA2 CSF3R ZNF148 DYNC2H1 TAF12 ZNF440 IPO13 STK4 NUP155 FANCI TTF1 EBF1 DIABLO ITGB3 MCCC2 JUN PARN CNOT9 POLDIP3 CHD1 SRF NID2 CCR5 PKD1 TNFRSF1B SIN3B JAM3 NHERF2 PAK1 CAPN1 MOB4 RRP8 MAPK8IP2 HDAC2 OSBPL10 NR2E3 JOSD2 ADAM12 CCDC33 PPM1D PPARG ZNF281 VASP NDUFS1 RAD23A ZNRD2 MYH4 ADORA2A PARP11 IL16 GATA1 TALDO1 PRKCI FOXO1 MAPK8IP3 TFAP2A CEP126 SPG7 HIPK2 MT-CO2 N4BP3 CREB1 CDK5R1 CASK KNG1 ENAH MBD1 TAB1 SYNJ2BP AHCYL2 SPRY2 HDAC5 H3C2 LYZ NUMA1 DISC1 HABP4 FCGRT PPP6R2 FHL2 FKBP1A ACTL6A NECAB2 ZNF417 AK2 H3C15 PLAT NRIP1 UNC13B TAB2 PCNT PTPRF POLE3 PDCD6IP FAS KLC2 USP19 PRTN3 RUNX1T1 MAP1LC3C PASK ISL1 BAP1 GSN SETD7 RAB2A RPS6KB2 UBE2N PRKCA NADK PRKCZ ING5 GNA12 TGFB1I1 INSR PHLPP1 ARRB2 GRIN1 EWSR1 CHFR FHL3 PSMA7 FATE1 ZCCHC8 SNX4 POLR2E TCF7L2 AQP1 LYN ALDH2 AATF IKBKE CCNA1 CLTB CAPN3 PLPP3 SPG21 USHBP1 SMC1A UBXN7 CDC20 AKT1 THRB GIT2 EHMT2 OBI1 HDAC6 ZNF250 IQGAP1 CBX2 MAPKAPK3 SMN1 SUMO2 PSMB1 PPFIA2 ARHGAP35 ATXN1 MARK2 MAPK10 LSM7 SMARCA2 GOLGA2 PTP4A3 CD2BP2 CPNE1 FBXL5 TRPV5 KXD1 ERC2 SPAG9 EIF4A2 SNX1 TGFBR2 MCU FKBP4 ELF3 STRIP1 YY1 FKBP2 TRIM33 MAGOHB ING4 TBL1X FBXW5 GNAS DYRK1B F2 BAZ1A NSMAF HEY1 STRN4 MYOG MYBL2 BICD2 NFKB1 BICD1 TGFBR1 ZRANB2 ATG5 SENP1 PMS2 PQBP1 MECOM HHEX MAP3K11 ACVR2B FYN POLRMT MED1 SMARCC2 KDM1A KIF5B TNF TTC27 STRN3 SMAD7 H4C14 POLDIP2 CBX4 ICAM1 DZIP3 CDC34 RAD50 DNMT3A POU3F2 TGFB1 ZCCHC10 H3C7 RAB7A RUNX3 FBXW11 MAP3K4 UQCRC2 CHUK KDM5B UXT BOP1 RAD9A SYTL5 SLX1A POLR3D GTF3C2 H4C15 GTPBP10 CASP3 SREBF1 ATR MRPL15 MCRS1 MATN2 SENP2 CD22 GTF2E2 GTF3C1 RNF2 RIPK2 WDR20 HNF4A PIAS4 ZBTB33 BCL3 IKZF1 POU2F1 PDCD10 NCK1 EBI3 UTP14A GSTK1 UBC ID2 IL33R C10orf62 RELA ETV6 RBPJ HIF1A PRKAA2 POLR2D GADD45GIP1 FOS SPI1 OCRL PTK2B SLA NFKB2 DLG3 GRN ALDH18A1 LCP2 FGA ETS1 CHM TP73 BTK TELO2 PKMYT1 H4C16 LIN7A RAE1 TNFRSF1A RORA HIPK1 MRPL22 NQO2 BAZ1B ITGB1BP1 FAM107A RARA PDLIM1 KLHL42 PHLPP2 MDC1 TAP1 IRF2BP2 TERT ITGA2B IGF1R PLRG1 TYK2 NUP54 RHPN2 H3C8 PARD3 SCRIB MED19 MRPS11 DOCK9 AGO4 ASCC3 MDK USP3 CYTH1 CSF2RB H3C11 BMPR1B WEE1 CALB1 SF3A3 CREBBP PPP2CB ZNF24 AASS CSH2 USP7 EPS8 PLAU CDC27 HELZ2 ANAPC7 ASF1A PFDN6 MRPS30 STK11 PAG1 ING1 HDAC1 MRPL18 MAGEA11 NME1-NME2 FCGR2A BEND3 NPAT DAB2 ITCH CARM1 PTPRC CAMK2D PFDN4 SUPT5H ECI1 PLEKHF2 H3C10 SNRNP40 ERBB2 APBA2 MAPK8 IGFBP3 MED8 DAPK3 SLC25A1 MED9 SRC DLG4 HAP1 GRAP2 NHERF1 ERCC5 NOA1 HTRA2 ACVRL1 IRF1 ATF3 DMWD TMED9 BEX2 VAV1 NASP CXADR DVL1 BCOR INO80 GIPC1 ADD1 CALCR EIF2AK4 ADD2 CSNK2A2 TAF1 MCF2 FOXP1 TGM2 PGR UBE2K STK3 HSPA1A UBA5 DGKZ TACC1 DFFA RBPMS PKN1 UBA2 PCBD1 FBXL18 CD2 ATRX UBA52 PSMB3 DST BRCA1 RFXANK ELN NTAQ1 CNNM3 GNA13 METTL17 COL7A1 CDH1 S100P CTSB PRKCB DKC1 RNF7 PPP1CA PPP1CC NMI LDOC1 CEBPB CSNK2A1 ARNT2 YEATS4 SETDB1 SMARCB1 MRPL37 NEDD9 FBLN5 SMAD3 E2F3 F2RL1 RBL2 PTPN4 PGM1 POLE2 STMN2 RXRA ERCC4 P4HA2 TNFRSF25 ITGAL CDC23 RAD54B CMBL PDE4D PPARA TRAF1 BNIP3L SS18L1 CBX8 GORASP2 NR3C1 STK24 MORF4L1 CBLB NPDC1 H4C6 MAD1L1 PMPCB UCHL5 ELK1 EXOSC4 PPARD SNX17 PHYH SUZ12 VPS16 CSTF2 HERC5 TANK TSC22D1 BABAM1 SIAH2 TRRAP KAT2B TRAIP BCAR1 SP3 GABPA CA2 FTSJ1 BRME1 NID1 CD1D CATSPER1 SPTA1 MFAP5 HSPG2 MAST2 APOB SUFU SLX1B E4F1 PTPN11 ATG7 CDKN2C SMNDC1 BUB1 FBLN1 FAM131C THRA TLE1 FNBP4 NFATC2 EXT2 MKI67 ZBTB43 ZNF764 PPP1R8 DYNLT1 KMT2B TSNAX SCFD1 SEC13 ACTR5 ITGA1 FN1 EPAS1 DNMT3L FOXH1 H3C6 TRAF6 HUS1 LSM2 ARRB1 LMO4 SOCS3 NGFR IGF2R SLMAP STOML2 BRD7 RASA1 PAFAH1B1 REST RHOA CCND3 ECH1 PHLDA1 SUMO1 EXOSC2 BGN ASCC2 CDKN1B MXD1 KDELR1 TNNT1 NUDT1 MAP3K5 SATB1 LEPR CD46 BCR DPH1 TP53BP2 MRPL3 CDCA3 ATM WASF1 RAB6A OLA1 SP1 TOR1A PRKCD NOC2L ENKD1 PIAS2 TRADD F8 ADAP1 CABIN1 SYT1 TXNIP NPHP1 SMAP1 ATP6AP2 PLAUR WDR48 IWS1 ELOA2 NDN NR1I2 DVL3 BCAS1 OTUD4 RABAC1 NFKBIB CDC73 CD40 BUB1B H3C14 MAPK14 ATXN7 RBM41 TRAF2 ZHX1 FAM50B RPRM PSMF1 FOXO3 STAG1 STAT3 PDCD4 ERAL1 TPR HERC2 POLR3E LIN54 RBM7 POLR1G MYLK2 IRAK1 ITGAD BCL10 BCL6 GJA1 CEBPA CDC16 EIF4E2 CFDP1 ITGB5 MAPT CDK6 PIK3R2 EIF2AK3 STAT5A TAL1 LDB1 H3C4 H4C3 BLM YWHAH STX7 RCOR1 GADD45G A2M BABAM2 DVL2 ERC1 MED28 ASH2L TBK1 PSMD10 STAT6 CBFA2T2 ASAP2 TNIK SSBP1 MDM4 SRM ESR1 GPRIN2 VDR H2AX NECTIN3 ELF2 LPL HEYL MRPL28 TAF4 TUBA3C MTCP1 LACRT USP30 IFNAR2 MAP3K1 PAX3 PSEN2 ZBTB7A COL2A1 KNL1 OAT BMPR2 SENP6 RFC2 PPP5C SIAH1 ANKRD44 AGTR1 RPAP3 ATP5PD SET PMPCA ZBTB16 RAB3IL1 ZNF426 MYF5 MITF CHAF1A L1CAM RAB5IF LDB2 TENT5A TRAK1 PTPN21 HSF1 RBBP5 PLCG2 HDAC3 DLG1 MAP3K3 TWIST1 ZBTB21 JUND LZTS2 PIM1 PLEKHA7 RAB8B TOLLIP NELFCD NIPSNAP2 HDAC7 ADGRB1 SRCAP APEX1 ATF7 NDUFS2 TDG PHIP DAG1 CD3E POLR2A CASP8AP2 VTN PCYT1B PIK3R1 FBXO32 SAT1 CLN3 VAPB JAK2 CBX5 BRCA2 KRT15 USP2 GCC2 E2F6 SPHK1 BTRC MORF4L2 CDK8 COL8A1 PPP4C IKBKG CD4 CUL7 NFKBIE TUBGCP4 MAP2K4 TBL1XR1 KIF13B PTOV1 RHOC TRAF3IP2 TRAF3IP3 DDIT3 SUPT7L NIPSNAP1 CCDC116 KRT31 FECH ATG3 ELOC GTF2H1 CORO7 RGPD5 TCERG1 WDCP SNAI1 PAX5 GSTP1 GCH1 ABHD10 PDHX ZNF439 IRF2BP1 SPOP VCAM1 NDUFS3 PRPF6 EIF4ENIF1 TCEAL1 RFX1 SPATA2 SMAD2 H4C12 HIRA FABP3 PIH1D1 MYOZ2 DCC NLK TIFA FBP1 SYMPK SHMT2 USF1 NDUFA9 NAP1L5 ORC1 RAD17 ERO1A TRIM29 SLIRP SPARC WDFY3 HAND2 USP21 CDC25C SUMO3 CD44 HINFP RAB4A POLD3 SLC1A5 TRIM63 TRPV1 ZYX KAT2A H3C13 YY1AP1 TFE3 WRN HDAC9 RIPK3 GIT1 NUP214 KLHL12 COP1 RTF1 DCXR MYD88 ZRANB1 MKLN1 SYK SUGT1 SUN2 UQCRC1 MAP1LC3A PFN2 SLC2A4 MECP2 PPP1R7 PNKP NKX2-1 SERPINB6 USP39 IGF2 USP12 LRP2 SALL2 HLA-A SYTL4 EGLN1 YLPM1 TGIF1 FTH1 MLH1 CHD8 ZBED1 SMPD4 UMPS PLCG1 ZFP36 BANP CBFA2T3 ERG NEK6 DTNBP1 SMURF2 CHIC2 MAX GPHN BEX3 RGS14 EPC1 ELK3 FRMD6 CPNE4 VHL TRIM37 KDM5C NXT1 CALM1 TCEA2 ESR2 NOLC1 GNB5 AMBRA1 USF2 VDAC3 SGO1 DNM2 FBXO11 PTN MSH2 ARF6 MAP3K8 LYL1 AFDN LSM4 AHR PARS2 CCNDBP1 PRPF4 PDK3 KCTD13 PXN PPP1R9B ANP32A GNB1 RAB37 MDM2 POLR1E MTOR ANP32E ITGAV MATN1 PER2 DIO2 COCH RASSF1 ERG28 PLK1 KEAP1 THAP7 CDT1 EFEMP2 TFIP11 H3C3 WBP11 MAP4K2 CYP11A1 PTBP2 SERF2 POLA1 DRAP1 HSPB2 GOLGA3 PYCR2 FBXO4 PRMT1 CCDC85B LAS1L CLIC1 BARD1 LNX1 IFT172 ZEB1 H4C11 CHEK1 OTUB1 NDUFAF3 IKBKB FRMD4A SIN3A SLC34A1 DNAJC8 SMC3 SPART TAF11 MAP3K14 USP1 TGFB2 CTTNBP2NL SORBS2 MYT1 E2F1 NCOA6 HBEGF NELFE GPS2 H3-4 SHANK1 RAB3A RLIM JAK3 CEP70 RASSF5 PTPN2 KDM6A MATK AGO2 MELK MTA1 NDC80 PTGS2 MCC CEP63 AIRE EPB41 AMPH NDEL1 GSPT1 CLASP2 YAF2 PDGFB RRP15 CCAR1 LIN7B SMAD1 PIAS1 HMG20B CNTN2 MAGED1 RELB TAF10 EED TFAM PRKAR2A HTT URI1 ELAVL4 CACNB4 NUP133 EP300 MBIP SFXN1 NINL IRF4 SIRT6
Column: mbo006184214st1.xlsx-B_Subnetwork-The_degree_and_betweenness_of_proteins_in_virus-host_interaction_subnetwork

Genes (1203): ARFGEF2 PRPF8 CERCAM PSMD4 EIF2B2 AFF4 GNG5 NCAPG RFC4 SLC2A1 PSMC3 PABPN1 DHX36 SIKE1 ARHGEF2 KHDRBS1 PTRH2 HNRNPUL1 ADNP TRIM21 RPL31 RRBP1 PRDX5 CHERP SF3B1 DHX30 RBBP7 TARBP1 PWP1 SNRPF GEMIN5 EXOC1 TPI1 KPNA2 SNRPE NAP1L1 BZW1 ALYREF GEMIN4 MAP2K3 RARS1 DNAJA1 HMGB1 ELAVL1 MAP1LC3B YBX3 TP53 PFKP UCK2 MRPS31 CCT3 SRP9 RAP1GDS1 RPL13 TTI1 DNAJB12 PHF6 ATXN10 VARS1 PSME1 EGFR MTX1 EFHD2 ANKFY1 MICOS13 HSPA8 ACOT9 NUFIP2 ARF4 MCM4 NUCLEOLIN RPS27 USP10 RPL10 TARDBP PSMD12 STAU2 CCDC47 XRCC6 RPN2 KPNA3 ASAP1 ALDH3A2 KRT1 TIMM23 U2SURP H4C1 INTS3 SPTAN1 BASP1 CAND1 SRPK2 LASP1 SF1 PRPF19 RSL1D1 CALU RBM10 TPP2 NSDHL MYL6 SYNCRIP ERLIN2 ATXN2 SNRPC CTTN CLTA NSF GAPDH CPSF7 CHCHD3 SEC61B H1-0 SERPINE1 PSMD3 ABCF1 TUBB2A KRT8 G3BP2 GNB4 NUP107 EZR TOMM40 RPS8 ATRN UGDH SEC31A JUP TCF21 IQCB1 PPFIBP1 GOLGA4 TIMM17A SRPRB KCMF1 HADHB VIM NPM1 CALR PSMC1 MRPS26 SMU1 KRT18 COPS6 PFKFB3 SPTB XPO7 MTCH1 PAIP2 ATP1A1 ATG101 EIF2B4 ARCN1 STAU1 CLPTM1 TYMS KRT7 CCDC88A PRPSAP2 HSD17B10 SQOR MAT2A ZW10 TRA2B RPS16 HNRNPR GANAB EEF1A2 PLD3 H1-3 ARF1 H1-1 TAF9 RPL3 CCT6A SNW1 DHCR7 PPP2CA ELOB CLNS1A RPS20 BAG2 GDI2 LGALS3BP SAFB2 PSMD6 NCKAP1L RPL27 MOV10 PSMD14 TMED10 RPS18 ATP5PO DHX15 SMARCC1 TFRC ATP5F1A PSMB6 DEK AHNAK2 ATAD3A FASN MACF1 RCC1 RFC5 AGK MYL12A S100A6 DDX47 PAICS PBRM1 SSR4 VDAC2 HSPB8 KRT2 NDUFA10 RAB3D HNRNPK MRPS23 ACADM MCM7 IMMT INPP5K RPL24 SNRPA PEX11B EIF2S1 NUDC GATAD2A RPL11 DIMT1 CCDC42 PARP1 PMS1 HNRNPH1 LDHB STIP1 RBM3 COPS5 HNRNPC DYNC1H1 THRAP3 ANP32B CAST MRPL12 CPVL ANKRD28 FASTKD2 FUS FRG1 RUVBL2 RAB5A PDCD6 STAT1 PNN TSC1 MRPS34 ACTN1 SRSF9 DDX46 SNRPD1 TPM1 DNAJA3 CDC123 TRAPPC2 RANBP1 CKAP5 RBBP4 COPA NUSAP1 GART ECPAS VDAC1 ATP5MG MBLAC2 RPL10L NDUFA8 KRT5 LRRC59 SRSF2 SLC39A7 TRAPPC5 HMGA1 SNRPG PSMC5 NCBP1 MRTO4 SEC62 ABCD3 ATP6V1H STK38 EEF1G TPM4 PRMT5 UBTF DYNLL1 FLNA RPL38 YWHAE KRT6B BANF1 BUB3 DPM1 TMED2 SF3B6 PSIP1 PFN1 POLR1C HNRNPM HSPA9 RRAS2 EIF3M PRKACA GDI1 GBF1 PSMA5 SNRPA1 RPS10 MRPS35 RPL36A HNRNPAB RPL35 TUBB3 RPS12 CTNNA1 TXN TRIP12 SREK1 BAG3 EFTUD2 PTCD3 DRG1 EIF4A3 TAF15 LBR MAP1B PRDX3 EID1 GOLPH3 SEC61A1 NCAPD2 SPIN1 RPLP2 C1QBP RCN2 FAM120A NOP14 KPNA4 PRDX6 FASTKD4 SART3 TUBA1A HMGN2 TBC1D15 ECD RBM39 IVNS1ABP AKAP8L CAPZA1 RPS29 PFKM TFB1M RCC2 SLC7A5 H1-10 ARMCX3 RTRAF CYFIP1 DHX8 SAFB PHGDH CNIH4 TRIM25 RPS6 CLPB RPL18 POLE4 RPL5 TUBB4A PSMC2 PYGL TUBA1C AIFM1 RPL17 PSMD1 PDIA6 UBXN1 EIF3I CIAO1 SLC16A3 SND1 EIF2S2 LANCL2 HSPB1 SFPQ CAV1 HM13 NME2 H2BC13 H2AZ1 PGK1 H2AC18 CNOT1 RPL36 SCD RPS3 FLII ERH TCP1 BTAF1 INTS2 ESYT2 CFL1 MRPS15 MRPL19 RPS4Y1 PEX19 RFC3 HNRNPA2B1 HSBP1 ACTG1 MYBBP1A CPSF6 GPS1 STOM FAU GRIN2A RAP1A EEF1B2 GNAI2 TMSB4X TMED3 SMARCA5 NAP1L4 PPP2R1B SLC25A10 HSPE1 GMEB1 SRSF7 RASGRP1 COPG1 PURA CTBP1 CCT8 CCAR2 PSMB2 PSME3 SRSF1 MTCH2 FIS1 NCDN GPX8 HAT1 PRPS1 PVR PHB1 KCTD5 KRT10 MYO1C PSMD2 CDC42 PPP2R5D TNPO1 SAMHD1 TIMM50 MAP7D1 PDS5A PPIB RANBP6 COPS4 IDH3A EEF1D DNAJB2 CHD4 S100A1 XPO4 LRRFIP2 SIL1 KPNA1 LMNB1 RPS3A SRRM2 EIF3B AP2B1 ETFA S100A8 CHD3 RPL22 PA2G4 DAP3 XPO5 DSTN ILF2 API5 FAF2 PGRMC1 MCM5 CDC37 HSD17B11 NAT10 ASS1 MEPCE YWHAQ CCT7 KCTD17 PUS7 KRT19 SPINDOC SAP18 RARS2 TESC PTBP3 SRRM1 HDLBP SPC24 EMD DDX55 RIOK1 ZWILCH EIF4E SLC25A11 BCAP31 HLA-B UNC45A DNAJA2 RPL7 DNAJC7 EEF1E1 ATP5MK LARP4 ARHGEF10L SCAMP3 TOP2B NARS1 SUPT16H YTHDF1 CLTC DHX9 ETF1 RIMOC1 CFAP20 EIF2S3 MRPL9 HSPA4 RPLP0 RPS21 PPM1B RDX TECR ERCC6 RPS9 RPL26 DHX38 COPS7B UAP1 RPL27A COPB2 EIF4G3 CAPZB E2F7 BAG6 H1-4 COPS7A OSMR CUL4A RPS24 SDHA ACIN1 RPL34 OCIAD1 UGGT1 PLOD3 GPN3 SQSTM1 EPRS1 S100A10 CALM2 ANXA2 CASC3 SDF2 EIF3C OPA1 RPL35A ANXA6 SF3B3 BZW2 CRYAB GRPEL1 NUP93 STK38L SKP1 PRKRA ARHGEF28 H2AC13 ABCE1 TXNDC5 MAP4 H1-5 ARL8B PAIP1 CBX3 EIF3A SRP72 AASDHPPT DDX3X SLC25A24 EIF3G TMEM11 HNRNPA1 CHTOP PEX3 MYH10 MRPL11 S100A4 RPL32 EIF4B TRIR SRSF4 BRAT1 CERS6 RAB3IP EIF5A MDH2 NUP153 HSPA1L DDX6 IMPA2 UPF3A PCBP1 FLNB RPL10A AKAP12 DOCK7 FXR2 NCAPD3 RPS19 NAPG PPIH HNRNPA3 RBMS1 MTA2 PGAM5 PRPF40A C1orf52 GRSF1 NDUFS8 RPS27L PPM1G ADSL EIF3L U2AF2 SNRPB2 RPS4X KDELR2 UTP15 NSUN2 MAPKAPK2 SF3B2 HNRNPD HEATR3 SHROOM3 THEM6 CALD1 CSE1L STUB1 S100A2 HNRNPH3 PLCD3 CALML5 RIMS1 COPS3 ATXN2L UQCR10 MAGOH VPS18 RPS26 MAD2L1 RAB9A PNO1 TPM2 SLC25A13 RPL29 MFN1 RPL37 SLC25A5 CSRP1 TUBB EEF2 PRC1 FABP5 KARS1 TRAPPC6B HACD3 BAG5 EIF3H TRAPPC3 CAD DDX20 RPL37A UBE2M ATAD1 DNM1L ANXA1 SDF4 MMS19 NUP188 DCUN1D4 BCAS2 DARS1 KIF11 DNAJC10 FAM76B RPS15A TOP1 SRSF3 SLC25A3 HRNR EPHA2 H2BC21 NUP85 P3H1 PRPSAP1 SUB1 XPO6 YWHAZ S100A11 ITM2B UTP6 MRPS6 HNRNPF HSP90AA1 PSMD11 S100A7 HNRNPUL2 DDX3Y ANK2 SRSF11 CTPS1 RPSA NACA RPL28 EIF2B3 FANCA DDX21 TOMM22 INF2 MRPS22 NPM3 USP22 KRT14 RPL23 DDX1 AKAP11 DNMT1 MBOAT7 HELLS ACTN4 SPTLC1 POLR2H CDK1 PPP1CB IPO5 PSMC4 TMCO1 PTGES3 JAK1 SERPINH1 RBBP8 ACTR1A LARP4B NCLN IPO7 BSG UGGT2 IARS1 COPB1 PARP12 SRPK1 EIF2AK2 RPL21 SSR3 NCAPH LRP1 RBMX DHX37 DCUN1D5 MRPS27 ITGB1 CS GFPT1 SMCHD1 BYSL PDIA4 SF3B5 PSME2 PON2 NCBP2 EIF3E HADHA EIF6 TNPO2 PRPS2 TMPO DDX24 CLIP1 ARF5 RPS17 LUC7L2 APMAP XPOT PRKDC RPL19 RAN GPRASP2 PRPF31 LRPPRC GNB3 LGALS3 KNTC1 PDHB DNAJB6 CIRBP RAD23B ADRM1 ILF3 ACLY UNG TMSB10 ALDOA AARS1 ABCF2 LMNA HPCAL1 MDN1 CAPN7 FBL RBM17 CTNNAL1 YTHDF2 AIMP2 ARPC4 KRT73 WDR26 SRSF6 ARHGEF10 ROCK1 AMD1 DNAJC11 IPO4 DNAJC9 RPL30 STRAP SRSF5 ANXA5 H1-2 WDR77 SPTBN1 MRPS14 SERBP1 RPL8 PCNA TPM3 PSMD8 CYC1 P4HB EIF2B1 DBN1 LGALS1 PRKAR1A EXD2 ARFGEF1 YWHAG CTNNB1 GRWD1 PSMB7 XRCC5 PPP2R1A PFKFB2 PSMD7 GID8 RPLP1 RBM25 PSMA4 PPP6R3 HSPD1 PPA1 MRPL47 PHF5A DCTPP1 RPL15 TRIP13 MRPL49 TTN DYRK1A TMEM33 CCT2 TAGLN2 RPS11 EIF3D ARMC6 PFKL XRN2 TUBA8 CNN3 TMX3 ZC3H15 ELOA KIF1C NUP160 SSR1 YAP1 STRBP TUBB4B TUBB6 RAB1A GLYR1 MSN KPNB1 GTF3C4 HNRNPA0 MRPS9 MATR3 FARSB NUP205 ACTB BTF3 RANBP10 GSPT2 FDPS PCBP2 RPL6 FXR1 NDUFAF4 PHC2 EIF3K HNRNPH2 NPEPPS TIMM44 PPIL4 RPS23 UBAP2L MTPAP SNRPB SRP14 OS9 BRD8 GTPBP4 CTSD RPS14 HNRNPU TRA2A RPL9 NT5C2 PRDX1 HSPA2 CAP1 SNRNP70 HSPA1B POLR2C IPO9 RTCB IGF2BP2 RPL23A AKAP8 LARP7 SPTLC2 TUFM SF3A2 TJP1 RPL18A SLC3A2 EIF3F AHCY EIF4A1 ST13 RPL4 H3-3A DDOST FBF1 MOGS MTDH SNRPD2 PHAX THOC2 HK2 EIF4G1 RPS13 TCF25 TCOF1 ACTC1 PSMA1 OGT ALB UPF1 RAC1 CRIM1 RPN1 RPL13A QKI HEXIM1 KRT9 HNRNPL CAVIN1 PUF60 PRAF2 AHNAK VCP ZAP70 RAB5C ACTA1 TRIM5 SAAL1 RAB18 NEDD8 MLF2 AIMP1 ARL1 PSMC6 SLC25A6 U2AF1 HUWE1 TRAPPC9 SURF4 SDF2L1 VBP1 DCTN1 NONO PSMD13 LAP3 RBM8A CCN1 KPNA6 SNRPD3 STRN EHD2 HK1 MAGT1 NOC4L SSB NUP62 YBX1 MLF1 G3BP1 USP9X MRPS18B LARP1 PDIA3 COPS2 RPS28 SF3B4 TSR1 FLG CBR1 HLTF BMS1 CANX THADA RUVBL1 PLEC MYEF2 RALY PABPC1 USP15 SNRNP200 SGTA ESYT1 AHSA1 ATP5F1C NOP2 LUC7L RFC1 TOP2A PABPC4 HNRNPDL CDK13 CLUH MRPS28 MEN1 EPPK1 YWHAB RPS5 PCYT1A SRBD1 FARP1 MRPS2 SSRP1 CCT4 PTBP1 BIRC6 PTCD1 RNPS1 RPS15 DDX39B PKM RPL7A HECTD1 ATP2A2 RPL14 DDB1 STEAP3 MYO1B KHSRP CIP2A ITGA3 NUDT21 HSP90B1 S100A9 MCM3 FASTKD5 EIF2B5 PLOD1 SMARCA4 HSPH1 TNPO3 DPY30 HBA2 RAB11A EIF5 TLN1 DNAJB11 TMED1 SLC16A1 RPL12 RCN1 ENO1 FMR1 CSDE1 CKAP4 RPS7 CAPRIN1 TUBA4A ATP5F1B FKBP10 RAB14 LTN1 LONP1 RIC8A BCLAF1 DCD LUC7L3 RAB10 PRKRIP1 NELFB CAPNS1 RPS25 AP2S1 DDX23 UFL1 CCT5 PLIN3 FLNC GTF3C5 TBL2 TUBA1B GPI PPIA RPS27A CLIC4 EIF5B CDC5L CDK2AP1 HSPBP1 MTREX HSP90AB1 HSPA4L MCM6 TRIM28 IPO11 GGA3 PRSS1 QPCTL DNAAF5 PHB2 LARS1 CDIPT EEF1A1 COPS8 UBR5 UBR4 SRRT HSPA5 HBB SMC4 DDX17 SRSF10 AP2A2 XPO1 PPP6C GJB2 DDX5 PPP2R2A ACSL3 SSNA1 IMPDH2 RPS2 FRYL PELO PGAM1 AFG3L2 AP2M1 CBLL1 SAE1 RHOG
Column: mbo006184214st3.xlsx-Table_-_Interacting-ID

Paper: PMC6299219 (part 1 of 2)
